Paper: PMC5308673
Source: Rummagene, which extracts columns of genes from supplementary tables. Genes are given as human symbols even where the study used another organism, and not in the table's order.

Column: oncotarget-07-61575-s002.docx-0-Genes
Caption: and HRAS (4%), and PIK3CA and CDKN2A (3%), as shown in Figure 3 and **Supplementary Table S3**
Genes (25): FLT3, PTEN, ERBB2, FBXW7, KIT, GNAQ, ERBB3, HRAS, MDM2, ATM, KDR, ERBB4, APC, SMAD4, FGFR3, ALK, RB1, PIK3CA, KRAS, CDKN2A, BRAF, CDK4, MTOR, TP53, SMARCB1

Column: oncotarget-07-61575-s002.docx-1-PRIMARY_TUMOR_1
Caption: and HRAS (4%), and PIK3CA and CDKN2A (3%), as shown in Figure 3 and **Supplementary Table S3**
Genes (15): FBXW7, MDM2, PIK3CA, RB1, HRAS, ERBB2, FLT3, PTEN, ATM, KRAS, CDKN2A, MTOR, TP53, FGFR3, KDR

Column: oncotarget-07-61575-s002.docx-1-METASTASIS_1
Caption: and HRAS (4%), and PIK3CA and CDKN2A (3%), as shown in Figure 3 and **Supplementary Table S3**
Genes (17): PIK3CA, KRAS, CDKN2A, ALK, KDR, ERBB2, SMAD4, HRAS, MDM2, PTEN, FBXW7, MTOR, ATM, RB1, FLT3, TP53, FGFR3
